Paper: PMC11718055
Source: Rummagene, which extracts columns of genes from supplementary tables. Genes are given as human symbols even where the study used another organism, and not in the table's order.

Column: 41467_2025_55899_MOESM6_ESM.xlsx-e_common_upregulated_genes-gene
Genes (779): ABCD3 ABHD17B ABHD3 ABTB1 ACAA2 ACADM ACAT1 ACAT2 ACTR10 ACTR3 ADA ADGRG1 ADIRF ADM AGFG2 AGGF1 AGPAT2 AIP ALDH3B1 ALKBH7 ALYREF ANAPC11 ANAPC15 ANAPC16 ANKH ANKRD9 ANXA11 ANXA2 AP1M2 AP1S1 AP1S3 AP2M1 AP2S1 AP3S1 APEX1 ARF5 ARF6 ARL3 ARL6IP1 ARL6IP5 ARPC2 ARPC4 ATOH8 ATOX1 ATP5F1A ATP5F1B ATP5F1C ATP5F1E ATP5IF1 ATP5MC1 ATP5ME ATP5MJ ATP5MK ATP5PB ATP5PF ATP6V0E1 ATP6V1D ATP6V1E1 ATP6V1G1 AUH AURKAIP1 BABAM1 BAD BARX1 BAX BCL7C BDKRB2 BEX3 BLMH BLOC1S2 BLVRB BNIP3L BOLA1 BORCS6 BPNT1 BRK1 BSG BTBD6 BUB3 C11orf86 C12orf57 C19orf53 C1orf167 C9orf85 CAPG CAPZA2 CAPZB CARHSP1 CASP9 CAT CCDC12 CCDC34 CCDC88B CCL26 CCN5 CCNB2 CCNDBP1 CCNG2 CCNQ CCPG1 CCZ1 CD151 CD24 CD70 CD82 CD99 CDA CDC34 CDC42BPG CDC50A CDH10 CDIPT CDK2AP1 CDK4 CDK5 CDKN1A CDKN1C CEBPA CENPX CFAP36 CFAP68 CFD CFL1 CHCHD2 CHMP1B CHMP3 CHRD CIAO2A CISD2 CKAP4 CKS1B CLIC3 CLPP CLPTM1L CLTA CLTB CLU CMKLR2 CNOT7 CNOT8 CNPY2 COA6 COL9A3 COMMD4 COMMD6 COMMD7 COPRS COPS4 COPS9 COQ4 CORO1B COX14 COX17 COX4I1 COX5A COX5B COX6A1 COX6B1 COX6C COX7A2 COX7B COX7C COX8A COXFA4 CRIP2 CRIPT CRLF1 CRYAB CSF1R CSRP2 CST3 CTAG2 CTNNBIP1 CTSZ CUTA CXXC5 CYB5R1 CYBA CYC1 DAD1 DAPK3 DBI DBNL DCAF13 DCN DCTN3 DDAH2 DDX39A DDX46 DENND10 DGCR6L DHRS3 DHRS4L2 DHRSX DIO2 DKK1 DLX3 DLX4 DMAC1 DMPK DNAJC21 DNASE2 DOK4 DPM2 DPM3 DPY30 DRAP1 DSTN DTYMK DUSP2 DUSP23 DUSP9 DYNLT1 DYNLT3 EBP ECH1 ECI1 EEF1A1 EEF1B2 EID1 ELOB ELOVL5 EMC6 EMP2 ENDOG ETFA ETFB EXOSC7 F11R F8A1 FAIM FAM162A FAM229B FAM50A FAM78A FAU FBLN2 FBXO2 FDFT1 FDX1 FERMT2 FEZ2 FIBCD1 FIS1 FKBP8 FLYWCH2 FMC1 FOXF2 FRG1 FRMD3 FTL GADD45B GADD45GIP1 GALK1 GATA2 GATB GCHFR GDPD3 GGCT GIPC1 GLTP GNAI2 GNAS GOLIM4 GPER1 GPX1 GPX4 GRAMD2A GRB2 GRK5 GSN GSTM3 GSTO1 H1-2 HABP4 HACL2 HADHB HAGH HAT1 HCFC1R1 HCN2 HDAC1 HES1 HEXIM2 HEY1 HHIPL2 HIBADH HIGD2A HIKESHI HINT1 HK1 HMGB3 HMOX1 HOXB7 HOXC10 HOXC13 HR HRCT1 HSD17B10 HSD17B11 HSPB7 HTATIP2 ID1 ID2 ID3 IDH1 IDH2 IDI1 IER5L IFNGR1 IFT25 IGBP1 IL18 IMPA2 INPP5A INSIG1 INSL4 ISCA1 ISCA2 ITGAE JAG2 JOSD2 JUNB JUND KAZALD1 KCMF1 KEAP1 KIAA0930 KIFBP KLHDC3 KRT10 KRT7 LAMTOR1 LAMTOR2 LAMTOR5 LAPTM4A LDHA LFNG LGALS1 LGALS3 LMNA LMO1 LMO4 LSM4 LSM7 LXN MAGED2 MAZ MB MBD3 MBOAT2 MCRIP2 MDFIC MDH1 MEA1 MED31 METRN METRNL METTL26 METTL9 MFAP5 MGLL MGP MGST1 MLF2 MLLT1 MORF4L1 MPC2 MPG MPST MRAS MRFAP1 MRFAP1L1 MRPL12 MRPL13 MRPL20 MRPL21 MRPL28 MRPL37 MRPL41 MRPL43 MRPL51 MRPS12 MRPS14 MRPS18B MRPS22 MRPS28 MRPS33 MRPS34 MSLN MSRB2 MTCH1 MTIF3 MTLN MVD MXD4 MYL12B MYL6 MYL6B MYLK3 MZT2A MZT2B NAA38 NAB2 NABP2 NAGK NAP1L1 NARF NBDY NDFIP2 NDRG2 NDUFA1 NDUFA11 NDUFA2 NDUFA8 NDUFAB1 NDUFB1 NDUFB11 NDUFB2 NDUFB4 NDUFB6 NDUFB7 NDUFS3 NDUFS4 NDUFS5 NDUFS6 NDUFV1 NEDD8 NEK10 NEK7 NEU1 NGEF NHERF1 NHP2 NIPSNAP3A NME3 NME7 NMRAL1 NOG NOP10 NQO2 NT5DC2 NUBP2 NUDT5 NXPH4 OAT OAZ1 OCIAD2 ORMDL2 OST4 OSTF1 OTULINL P4HA2 PAFAH1B3 PAGE1 PALMD PANK3 PARK7 PCBP4 PCMT1 PDCD4 PDHA1 PDHB PDK2 PDLIM2 PDZD11 PEBP1 PERP PET100 PEX2 PFDN4 PFKFB3 PGK1 PGP PGRMC1 PI4K2B PIERCE2 PINK1 PIR PLAAT3 PLAC8 PLEKHA2 PLIN3 PMEPA1 PMVK POLR3K POR PPIA PPIH PPP1R2 PPP1R35 PPP1R3C PPP2R5C PPT2 PRADC1 PRDX1 PRDX2 PRDX3 PRDX4 PRDX5 PRMT2 PRPS1 PRPSAP2 PRRX2 PRSS56 PSCA PSG4 PSIP1 PSMA3 PSMA7 PSMB1 PSMB2 PSMB3 PSMB4 PSMB5 PSMC3 PSMC5 PSMC6 PSMD13 PSMD4 PTGES PTMA PTMS PTRHD1 PTS PYCR3 QARS1 QSOX1 RAB13 RAB27A RAB2A RAB32 RAB40B RAC1 RALB RANGAP1 RANGRF RARS1 RASL11A RASSF7 RBBP7 RBX1 RCAN1 RCC2 RDX RECQL REEP5 RER1 RGS10 RHBDD2 RHOBTB3 RHOC RHOU RNASEH2C RNF11 RNF182 RNF5 ROMO1 RPA3 RPL10A RPL11 RPL13 RPL13A RPL15 RPL18A RPL21 RPL23 RPL24 RPL26L1 RPL27 RPL27A RPL29 RPL3 RPL30 RPL31 RPL32 RPL34 RPL35 RPL35A RPL36AL RPL37A RPL38 RPL4 RPL5 RPL6 RPL7 RPL7A RPL8 RPL9 RPLP0 RPS11 RPS14 RPS15 RPS15A RPS16 RPS18 RPS19 RPS19BP1 RPS2 RPS20 RPS21 RPS23 RPS24 RPS26 RPS27 RPS27A RPS27L RPS29 RPS3 RPS3A RPS5 RPS6 RPS6KB2 RPS7 RPS8 RPS9 RPSA RRAGA RRAS RSRC1 RTN2 RTN4 S100A10 S100A4 S100P SAC3D1 SAMD11 SAMM50 SAP30 SAP30L SCAND1 SCARA5 SCCPDH SCP2 SDF4 SDHA SDR16C5 SELENBP1 SELENOM SEM1 SEMA3B SEMA6B SERF2 SERPINB5 SERPINB6 SGK1 SGPP1 SH3TC1 SIGIRR SIVA1 SKIC8 SLC12A3 SLC25A10 SLC25A4 SLC25A6 SLC29A3 SLC9D1 SLPI SMAD6 SMAD7 SMPD1 SNAI2 SNAPIN SNCA SNCG SNRPA1 SNRPD2 SNRPE SNTA1 SNX17 SNX3 SOCS3 SOD1 SOX18 SPAG7 SPATA20 SPDL1 SPRYD3 SPTSSA SRP14 SRSF9 SSBP3 SSNA1 SSR4 ST14 STEEP1 STK32C STMP1 STUB1 SUCLG1 SYNC SYT7 TAF13 TALDO1 TAX1BP3 TBCB TFAP2C TFB2M THOC6 TIMM23 TIMM8B TIMMDC1 TLCD2 TLE2 TLE5 TM2D2 TM9SF2 TMA7 TMCO1 TMED3 TMEM101 TMEM117 TMEM134 TMEM14A TMEM160 TMEM230 TMEM237 TMEM243 TMEM256 TMEM50A TMEM59 TMEM65 TMEM9 TMSB10 TMUB1 TNFRSF1A TNFRSF8 TNFSF9 TNNT1 TOM1 TP53I3 TPI1 TPM1 TPM2 TPRG1L TRAPPC1 TRAPPC6A TRIR TRMT112 TRUB2 TSEN34 TSPAN13 TSPO TTC39C TUBA1A TUBB6 TXN2 TXNDC17 TXNL4A UBALD2 UBL3 UBL5 UFD1 UQCR10 UQCR11 UQCRB UQCRC1 UQCRC2 UQCRH UQCRQ URI1 UROD VAMP8 VASN VBP1 VIT VKORC1 VTN WDR13 WFIKKN1 WSB2 YBX1 YPEL3 YWHAQ ZDHHC24 ZMAT3 ZNF593 ZNHIT1 ZNRF1

Column: 41467_2025_55899_MOESM6_ESM.xlsx-e_common_upregulated_genes-symbol
Genes (780): ABCD3 ABHD17B ABHD3 ABTB1 ACAA2 ACADM ACAT1 ACAT2 ACTR10 ACTR3 ADA ADGRG1 ADIRF ADM AGFG2 AGGF1 AGPAT2 AIP ALDH3B1 ALKBH7 ALYREF ANAPC11 ANAPC15 ANAPC16 ANKH ANKRD9 ANXA11 ANXA2 AP1M2 AP1S1 AP1S3 AP2M1 AP2S1 AP3S1 APEX1 ARF5 ARF6 ARL3 ARL6IP1 ARL6IP5 ARPC2 ARPC4 ATOH8 ATOX1 ATP5F1A ATP5F1B ATP5F1C ATP5F1E ATP5IF1 ATP5MC1 ATP5ME ATP5MJ ATP5MK ATP5PB ATP5PF ATP6V0E1 ATP6V1D ATP6V1E1 ATP6V1G1 AUH AURKAIP1 BABAM1 BAD BARX1 BAX BCL7C BDKRB2 BEX3 BLMH BLOC1S2 BLVRB BNIP3L BOLA1 BORCS6 BPNT1 BRK1 BSG BTBD6 BUB3 C11orf86 C12orf57 C19orf53 C1orf167 C9orf85 CAPG CAPZA2 CAPZB CARHSP1 CASP9 CAT CCDC12 CCDC34 CCDC88B CCL26 CCN5 CCNB2 CCNDBP1 CCNG2 CCNQ CCPG1 CCZ1 CD151 CD24 CD70 CD82 CD99 CDA CDC34 CDC42BPG CDC50A CDH10 CDIPT CDK2AP1 CDK4 CDK5 CDKN1A CDKN1C CEBPA CENPX CFAP36 CFAP68 CFD CFL1 CHCHD2 CHMP1B CHMP3 CHRD CIAO2A CISD2 CKAP4 CKS1B CLIC3 CLPP CLPTM1L CLTA CLTB CLU CMKLR2 CNOT7 CNOT8 CNPY2 COA6 COL9A3 COMMD4 COMMD6 COMMD7 COPRS COPS4 COPS9 COQ4 CORO1B COX14 COX17 COX4I1 COX5A COX5B COX6A1 COX6B1 COX6C COX7A2 COX7B COX7C COX8A COXFA4 CRIP2 CRIPT CRLF1 CRYAB CSF1R CSRP2 CST3 CTAG2 CTNNBIP1 CTSZ CUTA CXXC5 CYB5R1 CYBA CYC1 DAD1 DAPK3 DBI DBNL DCAF13 DCN DCTN3 DDAH2 DDX39A DDX46 DENND10 DGCR6L DHRS3 DHRS4L2 DHRSX DIO2 DKK1 DLX3 DLX4 DMAC1 DMPK DNAJC21 DNASE2 DOK4 DPM2 DPM3 DPY30 DRAP1 DSTN DTYMK DUSP2 DUSP23 DUSP9 DYNLT1 DYNLT3 EBP ECH1 ECI1 EEF1A1 EEF1B2 EID1 ELOB ELOVL5 EMC6 EMP2 ENDOG ETFA ETFB EXOSC7 F11R F8A1 FAIM FAM162A FAM229B FAM50A FAM78A FAU FBLN2 FBXO2 FDFT1 FDX1 FERMT2 FEZ2 FIBCD1 FIS1 FKBP8 FLYWCH2 FMC1 FOXF2 FRG1 FRMD3 FTL GADD45B GADD45GIP1 GALK1 GATA2 GATB GCHFR GDPD3 GGCT GIPC1 GLTP GNAI2 GNAS GOLIM4 GPER1 GPX1 GPX4 GRAMD2A GRB2 GRK5 GSN GSTM3 GSTO1 H1-2 HABP4 HACL2 HADHB HAGH HAT1 HCFC1R1 HCN2 HDAC1 HES1 HEXIM2 HEY1 HHIPL2 HIBADH HIGD2A HIKESHI HINT1 HK1 HMGB3 HMOX1 HOXB7 HOXC10 HOXC13 HR HRCT1 HSD17B10 HSD17B11 HSPB7 HTATIP2 ID1 ID2 ID3 IDH1 IDH2 IDI1 IER5L IFNGR1 IFT25 IGBP1 IL18 IMPA2 INPP5A INSIG1 INSL4 ISCA1 ISCA2 ITGAE JAG2 JOSD2 JUNB JUND KAZALD1 KCMF1 KEAP1 KIAA0930 KIFBP KLHDC3 KRT10 KRT7 LAMTOR1 LAMTOR2 LAMTOR5 LAPTM4A LDHA LFNG LGALS1 LGALS3 LMNA LMO1 LMO4 LSM4 LSM7 LXN MAGED2 MAZ MB MBD3 MBOAT2 MCRIP2 MDFIC MDH1 MEA1 MED31 METRN METRNL METTL26 METTL9 MFAP5 MGLL MGP MGST1 MLF2 MLLT1 MORF4L1 MPC2 MPG MPST MRAS MRFAP1 MRFAP1L1 MRPL12 MRPL13 MRPL20 MRPL21 MRPL28 MRPL37 MRPL41 MRPL43 MRPL51 MRPS12 MRPS14 MRPS18B MRPS22 MRPS28 MRPS33 MRPS34 MSLN MSRB2 MTCH1 MTIF3 MTLN MVD MXD4 MYL12B MYL6 MYL6B MYLK3 MZT2A MZT2B NAA38 NAB2 NABP2 NAGK NAP1L1 NARF NBDY NDFIP2 NDRG2 NDUFA1 NDUFA11 NDUFA2 NDUFA8 NDUFAB1 NDUFB1 NDUFB11 NDUFB2 NDUFB4 NDUFB6 NDUFB7 NDUFS3 NDUFS4 NDUFS5 NDUFS6 NDUFV1 NEDD8 NEK10 NEK7 NEU1 NGEF NHERF1 NHP2 NIPSNAP3A NME3 NME7 NMRAL1 NOG NOP10 NQO2 NT5DC2 NUBP2 NUDT5 NXPH4 OAT OAZ1 OCIAD2 ORMDL2 OST4 OSTF1 OTULINL P4HA2 PAFAH1B3 PAGE1 PALMD PANK3 PARK7 PCBP4 PCMT1 PDCD4 PDHA1 PDHB PDK2 PDLIM2 PDZD11 PEBP1 PERP PET100 PEX2 PFDN4 PFKFB3 PGK1 PGP PGRMC1 PI4K2B PIERCE2 PINK1 PIR PLAAT3 PLAC8 PLEKHA2 PLIN3 PMEPA1 PMVK POLR3K POR PPIA PPIH PPP1R2 PPP1R35 PPP1R3C PPP2R5C PPT2 PRADC1 PRDX1 PRDX2 PRDX3 PRDX4 PRDX5 PRMT2 PRPS1 PRPSAP2 PRRX2 PRSS56 PSCA PSG4 PSIP1 PSMA3 PSMA7 PSMB1 PSMB2 PSMB3 PSMB4 PSMB5 PSMC3 PSMC5 PSMC6 PSMD13 PSMD4 PTGES PTMA PTMS PTRHD1 PTS PYCR3 QARS1 QSOX1 RAB13 RAB27A RAB2A RAB32 RAB40B RAC1 RALB RANGAP1 RANGRF RARS1 RASL11A RASSF7 RBBP7 RBX1 RCAN1 RCC2 RDX RECQL REEP5 RER1 RGS10 RHBDD2 RHOBTB3 RHOC RHOU RNASEH2C RNF11 RNF182 RNF5 ROMO1 RPA3 RPL10A RPL11 RPL13 RPL13A RPL15 RPL18A RPL21 RPL23 RPL24 RPL26L1 RPL27 RPL27A RPL29 RPL3 RPL30 RPL31 RPL32 RPL34 RPL35 RPL35A RPL36AL RPL37A RPL38 RPL4 RPL5 RPL6 RPL7 RPL7A RPL8 RPL9 RPLP0 RPS11 RPS14 RPS15 RPS15A RPS16 RPS18 RPS19 RPS19BP1 RPS2 RPS20 RPS21 RPS23 RPS24 RPS26 RPS27 RPS27A RPS27L RPS29 RPS3 RPS3A RPS5 RPS6 RPS6KB2 RPS7 RPS8 RPS9 RPSA RRAGA RRAS RSRC1 RTN2 RTN4 S100A10 S100A4 S100P SAC3D1 SAMD11 SAMM50 SAP30 SAP30L SCAND1 SCARA5 SCCPDH SCP2 SDF4 SDHA SDR16C5 SELENBP1 SELENOM SEM1 SEMA3B SEMA6B SERF2 SERPINB5 SERPINB6 SGK1 SGPP1 SH3TC1 SIGIRR SIVA1 SKIC8 SLC12A3 SLC25A10 SLC25A4 SLC25A6 SLC29A3 SLC9D1 SLPI SMAD6 SMAD7 SMPD1 SNAI2 SNAPIN SNCA SNCG SNRPA1 SNRPD2 SNRPE SNTA1 SNX17 SNX3 SOCS3 SOD1 SOX18 SPAG7 SPATA20 SPDL1 SPRYD3 SPTSSA SRP14 SRSF9 SSBP3 SSNA1 SSR4 ST14 STEEP1 STK32C STMP1 STUB1 SUCLG1 SYNC SYT7 TAF13 TALDO1 TAX1BP3 TBC1D7 TBCB TFAP2C TFB2M THOC6 TIMM23 TIMM8B TIMMDC1 TLCD2 TLE2 TLE5 TM2D2 TM9SF2 TMA7 TMCO1 TMED3 TMEM101 TMEM117 TMEM134 TMEM14A TMEM160 TMEM230 TMEM237 TMEM243 TMEM256 TMEM50A TMEM59 TMEM65 TMEM9 TMSB10 TMUB1 TNFRSF1A TNFRSF8 TNFSF9 TNNT1 TOM1 TP53I3 TPI1 TPM1 TPM2 TPRG1L TRAPPC1 TRAPPC6A TRIR TRMT112 TRUB2 TSEN34 TSPAN13 TSPO TTC39C TUBA1A TUBB6 TXN2 TXNDC17 TXNL4A UBALD2 UBL3 UBL5 UFD1 UQCR10 UQCR11 UQCRB UQCRC1 UQCRC2 UQCRH UQCRQ URI1 UROD VAMP8 VASN VBP1 VIT VKORC1 VTN WDR13 WFIKKN1 WSB2 YBX1 YPEL3 YWHAQ ZDHHC24 ZMAT3 ZNF593 ZNHIT1 ZNRF1

Column: 41467_2025_55899_MOESM6_ESM.xlsx-f_common_downregulated_genes-gene
Genes (454): ABCA5 ACSL3 ACVR1 ADAMTS6 ADCY7 ADGRD1 ADGRE2 ADNP2 AFF1 ALPK1 ALS2CL AMER1 ANKRD33B ARHGAP10 ARHGAP26 ARHGAP39 ARHGEF4 ARL5B ATF7 AXIN1 BBS12 BIRC3 BMAL2 BMP2 BMP2K BNC2 BTN2A1 BTN2A2 BTN3A1 BZW1 C1QTNF1 C1orf198 C5orf22 C9orf152 CACNB2 CCDC120 CCDC57 CCDC6 CCDC66 CCDC88A CCDC88C CCDC93 CCNL1 CCNT2 CDK12 CEACAM1 CELF1 CENPC CERT1 CES3 CFLAR CHAMP1 CLMN CLSTN3 CNNM3 CNOT4 COL27A1 COL4A4 COL8A1 CPA4 CPNE3 CTNNB1 CXCL10 CXCL11 CYP27B1 DCLRE1A DCP1A DDX20 DDX39B DENND1A DISP1 DMD DNAH17 DNHD1 DOCK4 DOP1B DTX2 DTX3L DUSP4 DUSP5 DYNC2I1 DYSF EDN1 EDRF1 EFR3B EGR1 EHF EIF4A1 ELF1 EME2 EML4 EPB41L2 EPGN EPHA2 ETS2 ETV3 ETV4 EXT1 EYA3 EZH1 FAM111A FAS FBXL5 FGD6 FHDC1 FIGN FMNL1 FNDC3A FOSL1 FOXA1 FZD4 GABRE GATA6 GBP3 GBP5 GEMIN5 GFPT2 GIGYF2 GLCE GON4L GPSM2 H6PD HDAC9 HELB HELZ2 HIC2 HRH1 HSH2D HSPA4L HYCC1 ICAM1 IFI16 IFIH1 IFIT2 IFNL1 IGHMBP2 IKBKE IL1A IL32 IL6 IL7R INO80D IRAK2 IRF1 IRF2 IRS1 ITGA1 ITGA2 ITGB4 ITGB8 ITPRIP ITPRIPL2 JUN KANK1 KATNIP KCNN1 KCTD13 KDM6A KDM6B KHDC4 KIAA0513 KIAA0586 KIAA0753 KIAA1671 KIAA1958 KIF13B KMT2C LAMB1 LAPTM5 LARP4 LENG8 LHX4 LIFR LIMD1 LRCH1 LRIG1 LRIG2 LRIG3 MAFF MAMDC2 MAML2 MAN2A2 MAP1S MAP3K14 MAP4K4 MAPK4 MARCHF7 MB21D2 MBNL1 MCL1 MDC1 MED13 MEGF9 MGA MLKL MLXIPL MORC3 MROH6 MRPS25 MSL2 MTMR2 MYBBP1A MYSM1 N4BP1 NAF1 NAV2 NAV3 NBN NBPF11 NCEH1 NCF2 NEDD9 NFKB1 NFKB2 NFKBIE NFKBIZ NIPAL1 NISCH NLGN3 NOC3L NOCT NOLC1 NPAS2 NR1D1 NR4A2 NRP2 NSUN6 NT5E NUAK2 NUFIP2 OAS2 OAS3 OPHN1 ORC2 OSMR OTUD4 OVGP1 P2RY2 P2RY6 PALM2AKAP2 PAN2 PAN3 PANX1 PARP12 PATL1 PCF11 PDCD6 PDLIM5 PDP1 PDZD2 PHACTR2 PHC3 PHF10 PHF8 PHLDA1 PHLDB2 PLCL2 PLEKHG2 PLEKHH1 PLIN4 PLK2 PML POGZ POLK POLR1B POM121C PPP1R10 PPP1R12B PPP1R15B PPP1R18 PPP1R9A PPP2R3A PPRC1 PRDM15 PRKAA2 PRPF39 PRRC2C PTEN PTGER4 PTPN1 PTPN21 PTPRF PURB PUS7 QTRT2 R3HCC1L RAD52 RAD54L2 RAET1L RAI14 RANBP3L RASSF9 RBM5 RBM6 RBMS2 RELB RESF1 REV1 RFX7 RICTOR RIGI RIMOC1 RNF169 RNF207 RNF38 RNMT RP2 RREB1 RSAD2 RSBN1 RSRC2 SACK1B SAMD9L SASS6 SCAF4 SCMH1 SDC4 SETDB1 SH2B3 SH2D2A SH3RF3 SIRT1 SIX4 SLC15A3 SLC1A3 SLC20A1 SLC25A25 SLC28A3 SLC2A13 SLC7A2 SLC9A8 SLK SMAD3 SNAPC4 SPG11 SPRY2 SRPK2 SSC5D ST3GAL5 ST7L STAT1 STK38L SVIL SYNE3 SYNRG SYS1 TAF8 TAP1 TAP2 TCERG1 TDRD7 TET2 TET3 TGM2 THADA THBS1 THSD4 TJAP1 TJP3 TMEM63A TNFAIP2 TNFAIP3 TNFRSF10B TNFRSF21 TNIP1 TNPO2 TNS2 TOB2 TOP3B TOPORS TPP1 TRAF1 TRAF2 TRAK1 TRAPPC9 TRIM26 TRIM66 TRMT13 TSC22D2 TTBK2 TTC28 TTPAL TUG1 TYW5 UBAP2 UBN2 UHRF2 UNC13A USP10 USP28 USP42 USP49 USP6NL VCPIP1 VDR VEZT VPS13A WASHC4 WDR27 WDR3 WHAMM WNK1 XAF1 XPO4 XPR1 XRCC2 YLPM1 YOD1 YY1AP1 ZBTB24 ZBTB33 ZBTB37 ZBTB39 ZC3H12A ZC3H12C ZC3HAV1 ZFC3H1 ZFP36 ZFP36L1 ZFP36L2 ZFP62 ZKSCAN2 ZKSCAN8 ZMIZ2 ZNF107 ZNF195 ZNF197 ZNF200 ZNF202 ZNF234 ZNF24 ZNF264 ZNF267 ZNF281 ZNF296 ZNF304 ZNF33A ZNF445 ZNF510 ZNF562 ZNF574 ZNF592 ZNF597 ZNF623 ZNF655 ZNF678 ZNF704 ZNF746 ZNF776 ZNF780A ZNF783 ZNF91 ZNRF3 ZSCAN12

Column: 41467_2025_55899_MOESM6_ESM.xlsx-f_common_downregulated_genes-symbol
Genes (455): ABCA5 ACSL3 ACVR1 ADAMTS6 ADCY7 ADGRD1 ADGRE2 ADNP2 AFF1 ALPK1 ALS2CL AMER1 ANKRD33B ARHGAP10 ARHGAP26 ARHGAP39 ARHGEF4 ARL5B ATF7 AXIN1 BBS12 BIRC3 BMAL2 BMP2 BMP2K BNC2 BTN2A1 BTN2A2 BTN3A1 BZW1 C1QTNF1 C1orf198 C5orf22 C9orf152 CACNB2 CCDC120 CCDC57 CCDC6 CCDC66 CCDC88A CCDC88C CCDC93 CCNL1 CCNT2 CDK12 CEACAM1 CELF1 CENPC CERT1 CES3 CFLAR CHAMP1 CLMN CLSTN3 CNNM3 CNOT4 COL27A1 COL4A4 COL8A1 CPA4 CPNE3 CTNNB1 CXCL10 CXCL11 CYP27B1 DCLRE1A DCP1A DDX20 DDX39B DENND1A DISP1 DMD DNAH17 DNHD1 DOCK4 DOP1B DTX2 DTX3L DUSP4 DUSP5 DYNC2I1 DYSF EDN1 EDRF1 EFR3B EGR1 EHF EIF4A1 ELF1 EME2 EML4 EPB41L2 EPGN EPHA2 ETS2 ETV3 ETV4 EXT1 EYA3 EZH1 FAM111A FAS FBXL5 FGD6 FHDC1 FIGN FMNL1 FNDC3A FOSL1 FOXA1 FZD4 GABRE GATA6 GBP3 GBP5 GEMIN5 GFPT2 GIGYF2 GLCE GON4L GPSM2 H6PD HDAC9 HELB HELZ2 HIC2 HRH1 HSH2D HSPA4L HYCC1 ICAM1 IFI16 IFIH1 IFIT2 IFNL1 IGHMBP2 IKBKE IL1A IL32 IL6 IL7R INO80D IRAK2 IRF1 IRF2 IRS1 ITGA1 ITGA2 ITGB4 ITGB8 ITPRIP ITPRIPL2 JUN KANK1 KATNIP KCNN1 KCTD13 KDM6A KDM6B KHDC4 KIAA0513 KIAA0586 KIAA0753 KIAA1671 KIAA1958 KIF13B KMT2C LAMB1 LAPTM5 LARP4 LENG8 LHX4 LIFR LIMD1 LRCH1 LRIG1 LRIG2 LRIG3 MAFF MAMDC2 MAML2 MAN2A2 MAP1S MAP3K14 MAP4K4 MAPK4 MARCHF7 MB21D2 MBNL1 MCL1 MDC1 MED13 MEGF9 MGA MLKL MLXIPL MORC3 MROH6 MRPS25 MSL2 MTMR2 MYBBP1A MYSM1 N4BP1 NAF1 NAV2 NAV3 NBN NBPF11 NCEH1 NCF2 NEDD9 NFKB1 NFKB2 NFKBIE NFKBIZ NIPAL1 NISCH NLGN3 NOC3L NOCT NOLC1 NPAS2 NR1D1 NR4A2 NRP2 NSUN6 NT5E NUAK2 NUFIP2 OAS2 OAS3 OPHN1 ORC2 OSMR OTUD4 OVGP1 P2RY2 P2RY6 PALM2AKAP2 PAN2 PAN3 PANX1 PARP12 PATL1 PCF11 PDCD6 PDLIM5 PDP1 PDZD2 PHACTR2 PHC3 PHF10 PHF8 PHLDA1 PHLDB2 PLCL2 PLEKHG2 PLEKHH1 PLIN4 PLK2 PML POGZ POLK POLR1B POM121C PPP1R10 PPP1R12B PPP1R15B PPP1R18 PPP1R9A PPP2R3A PPRC1 PRDM15 PRKAA2 PRPF39 PRRC2C PTEN PTGER4 PTPN1 PTPN21 PTPRF PURB PUS7 QTRT2 R3HCC1L RAD52 RAD54L2 RAET1L RAI14 RANBP3L RASSF9 RBM5 RBM6 RBMS2 RELB RESF1 REV1 RFX7 RICTOR RIGI RIMOC1 RNF169 RNF207 RNF38 RNMT RP2 RREB1 RSAD2 RSBN1 RSRC2 SACK1B SAMD9L SASS6 SCAF4 SCMH1 SDC4 SETDB1 SH2B3 SH2D2A SH3RF3 SIRT1 SIX4 SLC15A3 SLC1A3 SLC20A1 SLC25A25 SLC28A3 SLC2A13 SLC7A2 SLC9A8 SLK SMAD3 SNAPC4 SOD2 SPG11 SPRY2 SRPK2 SSC5D ST3GAL5 ST7L STAT1 STK38L SVIL SYNE3 SYNRG SYS1 TAF8 TAP1 TAP2 TCERG1 TDRD7 TET2 TET3 TGM2 THADA THBS1 THSD4 TJAP1 TJP3 TMEM63A TNFAIP2 TNFAIP3 TNFRSF10B TNFRSF21 TNIP1 TNPO2 TNS2 TOB2 TOP3B TOPORS TPP1 TRAF1 TRAF2 TRAK1 TRAPPC9 TRIM26 TRIM66 TRMT13 TSC22D2 TTBK2 TTC28 TTPAL TUG1 TYW5 UBAP2 UBN2 UHRF2 UNC13A USP10 USP28 USP42 USP49 USP6NL VCPIP1 VDR VEZT VPS13A WASHC4 WDR27 WDR3 WHAMM WNK1 XAF1 XPO4 XPR1 XRCC2 YLPM1 YOD1 YY1AP1 ZBTB24 ZBTB33 ZBTB37 ZBTB39 ZC3H12A ZC3H12C ZC3HAV1 ZFC3H1 ZFP36 ZFP36L1 ZFP36L2 ZFP62 ZKSCAN2 ZKSCAN8 ZMIZ2 ZNF107 ZNF195 ZNF197 ZNF200 ZNF202 ZNF234 ZNF24 ZNF264 ZNF267 ZNF281 ZNF296 ZNF304 ZNF33A ZNF445 ZNF510 ZNF562 ZNF574 ZNF592 ZNF597 ZNF623 ZNF655 ZNF678 ZNF704 ZNF746 ZNF776 ZNF780A ZNF783 ZNF91 ZNRF3 ZSCAN12
